Paper: PMC9848653
Source: Rummagene, which extracts columns of genes from supplementary tables. Genes are given as human symbols even where the study used another organism, and not in the table's order.

Column: Table_3.xlsx-Differential_protein-Gene_Name
Caption: The names of the repository/repositories and accession number(s) can be found in the article/ **Supplementary Material**  Click here for additional data file
Genes (79): TXNL1, TALDO1, H1-7, OTUB2, ALMS1, EIF4A2, SEMG2, ALB, MICAL1, SUGT1, DNAJB13, USO1, LANCL1, CLU, PCYOX1, KRT78, CHID1, CCDC88B, ERP44, PIP4K2C, IQCF1, GALK1, CFL1, ARHGDIB, PLCZ1, ART3, PPIL6, EIF3I, ETF1, NPC2, ECM1, HPX, PSMD5, CD177, RIC8A, RABGGTA, CST3, GTF2IRD2, AASDHPPT, SLC3A2, HPRT1, RDX, KRT16, SEPTIN10, ARF5, SORT1, ERGIC3, PSMC3, CA4, ECI2, IQCF2, COPB1, APCS, KRT86, SYPL1, SIL1, MT-ATP6, STT3B, LCP1, LGALS3BP, TP53I3, JUP, SERPINA5, UBA3, CDC34, TFAM, CATSPERT, CD59, CAPZA1, PPP2CA, ANXA5, MYH9, KRT6C, CFAP44, NME2, BSPH1, SPMIP8, AIMP2, EIF3E
